Source: Rummagene, which extracts columns of genes from supplementary tables. Genes are given as human symbols even where the study used another organism, and not in the table's order.

Genes (40): NGF THBS1 CCND3 COP1 MDM4 CASP3 PTEN CD82 ATR PRKAR1A BCL2L1 PIDD1 TRADD PPP3CA PPP3CB IKBKB PIK3CB STEAP3 FADD PIK3CD PERP APAF1 FAS CCNG1 ADGRB1 IGF1 RRM2 DDB2 PIK3R1 MYD88 CFLAR GADD45G CHEK1 PPP3CC BCL2 MDM2 SERPINB5 CDK6 AIFM1 PPM1D
Column: fphys-08-00188.nxml--Associated_Gene_Name
Caption: plays vital roles during spermatogenesis in P. sinensis. In this study, a total of **1**  The critical DEGs involved in the “Apoptosis” pathway (pss04210) and “p53 signaling pathway” (pss04115)PIK3CBAIFM1PRKAR1APIK3CDPPP3CCIKBKBPPP3CBCFLARPIK3R1PPP3CANGFBCL2BCL2L1TRADDFADDMYD88APAF1CASP3CytCFASCCNG1PTENDDB2IGF1MDM2MDM4PERPSCOTIN/SHISA5CHEK1PPM1DADGRB1STEAP3CDK6RFWD2GADD45GATRCCND3SERPINB5PIDD1RRM2THBS1CD82

Genes (11): DHCR24 FAS ZFAT BCL2 PIK3R1 CASP3 BAG1 BLCAP PIDD1 PERP BAG5
Column: Table1.DOCX-0-Gene_name
Caption: were designed by using Beacon Designer 7.0 (Premier Biosoft International, USA) software (Supplementary Table **1**)  Click here for additional data file

Genes (140): WDR5 IRAK4 CCN4 BCOR IKBKB NDRG1 MTMR9 COP1 PIK3C2A PPP3CB PLK2 GRID2 CHEK1 CSNK1D DHCR24 TRIM69 WDR18 COX6B1 CCN1 NEDD9 STK17A TIAL1 DNAJB13 CASP3 VRK2 BCL2L1 NGF STEAP3 IGF1 AKTIP USP7 DIDO1 SERPINB5 MYD88 RRM2 CDKN1A FADD CLPTM1L PIDD1 RHOH CCND3 WWOX APAF1 MYC MED1 TAX1BP1 KIF2C FAS BLCAP AATF ATR PPP3CA DYNC2I2 MFGE8 DRC8 WDR36 CASP8AP2 HTRA2 CCNG1 PERP TRADD BCL2L11 MERTK TIGAR MDM4 OSER1 CDK6 MDM2 CIAPIN1 DIABLO WDR4 PTDSS2 AIFM1 DDB2 OGDHL ORC2 RELT EBF3 PIK3CD CAMK1D TP53BP1 RASSF6 ING1 PHLPP1 TNFRSF21 RPAP3 XAF1 SAMD4B E2F1 FBXO25 AGAP2 YME1L1 SH3GLB1 BCL2 ZFAT FANK1 EXOG BAG5 OMA1 DTHD1 CD82 TMBIM6 PIK3R1 DAPK3 GHITM PPM1D ARID4B MAF CASP2 PPP3CC SLC25A5 ACACB MAX SUMO1 PIK3CB SOX30 PLAGL2 RARA DPF2 CFLAR SAV1 CARD9 FOS THBS1 ADGRB1 SH3KBP1 BAG1 PDCD10 CABLES2 PTRH2 GADD45G TMEM123 PTEN TXN2 ANGPTL4 PRKAR1A SPHK1 WDR12 ANGPT2 EYA4
Column: Table5.XLSX-Sheet1-Unnamed_7
Caption: of 144 DEGs were identified and associated with apoptosis regulation during spermatogenesis (Supplementary Table **5**)  Click here for additional data file

Paper: PMC5372796
